Paper: PMC9498875
Source: Rummagene, which extracts columns of genes from supplementary tables. Genes are given as human symbols even where the study used another organism, and not in the table's order.

Column: genes-13-01636.nxml--Gene_Symbol
Caption: [102,103]. There are different diseases caused by the T to C mutations in humans (**Table 1**)  Diseases caused by T to C mutationsADAARTPALBAT3PISPTAKRT14G6PDGALTGLB1HPRTPGKF8INSRGHRLFA1LPLMCADDIA1NF1OTCPAHGAARDSCYP18HBA2HBBHBD
Genes (19): HPRT1, PAH, INSR, GLB1, HBB, OTC, KRT14, G6PD, HBD, ADA, NF1, GALT, GAA, TTR, F8, GHR, LPL, SPTA1, HBA2
